Paper: PMC13686836
Source: Rummagene, which extracts columns of genes from supplementary tables. Genes are given as human symbols even where the study used another organism, and not in the table's order.

Column: v1.xml-Table_1-Gene_Name
Genes (35): PDGFRB, NOD1, TAL1, IL18R1, MME, PRKCE, CX3CL1, TNFRSF11B, CYFIP2, IL12RB1, TPSAB1, SAA1, BATF, GZMB, ATG10, CR2, TNFRSF4, TBX21, CD200, IL11RA, CD34, CMKLR1, VEGFA, TLR10, CD40LG, TIGIT, C5, RORA, ZAP70, CX3CR1, ARG2, TNFRSF18, ATG16L1, CCL20, CXCL1

Column: Datasheet1.docx-6-Gene_Name
Genes (23): CMKLR1, CXCL1, IL11RA, TAL1, ARG2, TNFRSF11B, MME, C5, CCL20, NOD1, TIGIT, TLR10, TBX21, TNFRSF4, CD40LG, CX3CR1, CD200, CX3CL1, IL18R1, CR2, TPSAB1, PRKCE, CD34

Column: Datasheet1.docx-7-Gene_ID
Genes (490): JAK3, TNFSF10, CD48, LIF, JAK1, MAPK3, PIK3CG, SMAD2, MX1, IFIT2, TRAF3, FN1, TLR3, CX3CR1, TOLLIP, FCER2, ATG10, DPP4, C1S, CXCL5, BMI1, ICAM2, TAPBP, INPP5D, BCL2L1, LAIR2, LILRA5, CEBPB, TNFSF8, LY86, CDH5, IL11RA, IL2RA, LYN, KLRD1, ATG12, CD40, CCL14, MIF, PSMD7, MEF2C, IFIH1, MAP3K1, SLAMF7, C1QA, TNFRSF11A, IRF7, HLA-DRB3, CD47, HLA-DRA, SBNO2, NOTCH1, CD96, PNMA1, TGFB2, CFB, TICAM2, THBS1, CASP3, TNFRSF10B, ATG16L1, SPA17, TFE3, LAMP2, MAP4K2, PDGFRB, CD37, EWSR1, NFATC2, C4B, ABCB1, LRP1, CLEC4A, BLNK, CYFIP2, CD55, TAP1, CASP8, CD81, CCL5, TPSAB1, ICAM1, ULBP2, SH2B2, ITGAM, IL6ST, IL6R, STAT1, CCL18, MCAM, IFI35, FADD, TARP, STAT4, ALCAM, PSEN2, CD24, HLA-B, MAPK8, RPS6, ATG7, ISG20, ETS1, IKBKB, TANK, ISG15, NFATC1, CD180, IGF2R, CD53, RUNX3, KLRC1, CCL2, C1QB, CXCL14, CXCL1, CMKLR1, IFI27, SMAD3, ITGB4, CCL4, NRP1, LAMP3, IL15RA, CSF1, GZMK, ITGA2, CXCL2, PRF1, BAX, TNFSF11, VCAM1, IFIT1, HAVCR2, IRF8, PSEN1, IRF1, CKLF, CD83, CSF3R, BID, CD33, TLR9, AKT3, AXL, CD63, CR1, C1R, IRAK2, MICA, IGF1R, CCL20, TRAF2, CXCL12, ITGB2, IL13RA1, SELL, TNFSF13B, BCL10, SMPD3, CCR5, CD58, TREM2, TLR7, CD164, TNFRSF1B, IL17RA, OAS3, LILRB2, POU2F2, RUNX1, TBX21, TNFRSF11B, CD68, KLRC2, PDGFC, RIGI, TNFSF12, CDK1, LAMP1, YTHDF2, HLA-DQA1, CCL13, IFITM1, BCL6, CD36, IL10, GZMA, IL1RAP, FCER1G, CCR2, NLRP3, JAM3, FOS, ITGA5, ITGAL, PDCD1LG2, CCL3, CX3CL1, TIRAP, MFGE8, ELK1, PPARG, CD7, MYD88, C5, NCF4, CHUK, SYK, CXCR4, LTBR, PSMB10, PECAM1, ANP32B, ITK, RORA, TFRC, CCND3, CD80, CCR1, HMGB1, TNFRSF18, TAB1, TAL1, CD276, EBI3, IL18, CXCR2, CYBB, CD44, RELB, IL7R, SIGIRR, THY1, PSMB9, TNF, CTSS, CD34, LGALS3, HLA-G, TP53, TLR8, IL1R1, FCGR3A, MR1, C2, CREBBP, HLA-DPA1, TNFRSF9, PVR, TNFRSF14, LTK, LY9, CREB5, IL18R1, ARG2, ST6GAL1, PLAUR, IL16, CARD11, CSF2RB, TNFSF15, CFP, IL12RB1, TNFAIP3, NT5E, STAT6, IL1R2, MAP2K1, PIN1, STAT2, CARD9, MARCO, TXNIP, ILF3, NOD2, EGR1, IRF5, ITCH, BATF, ZAP70, ITGB1, MAP3K7, PLAU, RELA, MAPK11, DUSP4, ADORA2A, IKBKE, MAP2K2, ITGB3, LCP1, PTPRC, IL1RN, TCF7, CDKN1A, IL1B, HLA-E, TYK2, ATG5, IRAK4, CLEC5A, MSR1, CD59, CD247, IFITM2, CTSW, KLRK1, NFATC4, MAVS, COLEC12, CCL8, F13A1, MAPKAPK2, SIGLEC1, PLA2G6, S100A8, FCGR1A, NOD1, APP, CXCR1, HLA-DMB, CD4, PYCARD, NFKBIA, CXCL3, ITGA4, TNFSF13, PSMB7, THBD, IL2RG, ANXA1, NFATC3, ICOSLG, FCGR2A, HLA-C, CD3D, SPP1, TNFRSF8, STAT5B, MAPK14, TLR1, POLR1G, IFNAR2, ECSIT, C1QBP, CD99, NFKB2, APOE, CD46, ITGAE, SERPING1, TIGIT, CD209, GZMB, SPN, FCER1A, TRAF6, CD9, JAK2, DOCK9, MAP2K4, MICB, ICAM3, ENG, CD200, STAT3, PRKCE, C3AR1, CD274, HCK, IRAK1, ATF1, CASP1, TTK, CSF1R, TLR6, GZMH, CFD, FYN, NLRC5, NCAM1, TNFRSF1A, PRKCD, LILRB1, FLT3LG, CREB1, IFNGR1, MRC1, CD40LG, SOCS1, IL2RB, IFI16, TLR10, ENTPD1, LCK, BST1, UBC, TBK1, IRF2, PIK3CD, ZNF205, CXCL16, MAP3K5, TAP2, CCL3L1, CD163, HLA-DOB, ABL1, NFKB1, ADA, CLEC7A, TNFSF4, PSMB8, SELPLG, HLA-DPB1, TLR2, DUSP6, TNFRSF12A, ATF2, CYLD, CCL17, SLAMF6, MAF, IRF3, IKBKG, TFEB, TICAM1, RIPK2, GTF3C1, BIRC5, SAA1, HLA-A, ITGA1, CXCL8, TLR4, FAS, CR2, CD86, IFNAR1, GPI, CCRL2, IL4R, HLA-DQB1, CD28, LY96, REL, SLC11A1, LTB, CD74, JAML, TNFRSF10C, ITGA6, TREM1, CFI, TLR5, HLA-DMA, VEGFC, TGFB1, CTSH, LILRB3, ITGAX, FEZ1, EP300, REPS1, IL15, COL3A1, MERTK, CTSL, IL32, CXCR3, CD84, A2M, FCGR2B, BTK, MAPK1, PPBP, MME, MUC1, HRAS, BST2, IL21R, CXCL9, BCL2, VEGFA, CD14, NUP107, TNFRSF4, IL10RA, CD22
